Paper: PMC12479612
Source: Rummagene, which extracts columns of genes from supplementary tables. Genes are given as human symbols even where the study used another organism, and not in the table's order.

Column: 240_2025_Article_1859.nxml-Table_3-Genetic_Results
Genes (9): ADCY10 ALPL CYP24A1 DMP1 EHHADH FGF23 HNF4A SLC34A3 SLC4A1
